Paper: PMC2660338
Source: Rummagene, which extracts columns of genes from supplementary tables. Genes are given as human symbols even where the study used another organism, and not in the table's order.

Column: 1471-2202-10-20.nxml--Target_Accesion_no
Genes (13): GAPDH, PKD2L1, SCN10A, SCN11A, SCN1A, SCN2A, SCN3A, SCN4A, SCN5A, SCN7A, SCN8A, SCN9A, TRPM5
